Paper: PMC5691093
Gene lists read by software from the paper's tables and supplementary files (Rummagene). Names were converted to human gene symbols, whatever the organism studied; row order is not kept.

Column: 11250_2017_Article_1387.nxml--Farms
Genes (6): F5 F3 F8 F7 F2 ATP5PF
